Paper: PMC12748410
Source: Rummagene, which extracts columns of genes from supplementary tables. Genes are given as human symbols even where the study used another organism, and not in the table's order.

Column: 13568_2025_1989_MOESM1_ESM.csv--exposure
Genes (149): A2M, ABCA7, ADHFE1, ADRB1, ALDH16A1, APP, ATP1B1, ATP2B4, BLM, BRCA1, BTN3A3, C4BPA, CA6, CACNA2D3, CACNG6, CCDC3, CCR4, CD1B, CD200R1, CDC42, CDK5R1, CDKL1, CPT1B, CRISP2, CTRC, CXCL10, CYP2D6, CYP2U1, DAPK2, DKK3, DNMT1, DRD4, ENGASE, EXTL2, FASN, FBLN5, FGFBP2, FGFR2, FGFRL1, FST, FZD3, GAK, GLB1, GMNN, GPM6A, GSTM1, GSTO2, HIPK3, HLCS, HTR3A, IFITM1, IGFBP2, IGFBP4, IL15, IL18RAP, IL2RA, IL7R, ITGAD, ITGAM, ITGAV, ITGAX, ITGB7, ITIH4, JAK2, KAT2B, KCNMA1, KCNN4, KLHL12, KLHL29, KLHL5, LACTB, LAMC1, LEPR, LILRB1, LILRB5, LMNA, LMTK2, LPAR2, LPAR5, LPL, MAP3K11, MAST3, MGLL, MGMT, MKNK1, MMEL1, MR1, NAGA, NCOR2, NEK1, NELL2, NMT1, NPPA, NUAK1, OAS1, OPN1SW, P2RX6, PARP1, PDE2A, PIK3C2A, PIK3C3, PLA2G4A, PLA2G4B, PLAUR, PLXNC1, PRADC1, PRKCSH, PRSS22, PTGER2, PTPN22, PZP, RASGRP3, RHD, RIPK2, RNLS, S1PR5, SIDT2, SIGLEC11, SLAMF1, SLC12A2, SLC22A5, SLC4A1, SLC6A16, SLC7A5, SLCO3A1, SPARC, SPINK2, SPON2, SRPK1, STYK1, SULT2B1, TCN1, TG, TGM3, TNFRSF10A, TNFRSF18, TNFRSF4, TNFSF14, TPSAB1, TREM1, TRPM2, TRPV4, TUBB6, TYK2, TYMP, UTS2, UTS2B, VN1R1, XBP1
